Source: Rummagene, which extracts columns of genes from supplementary tables. Genes are given as human symbols even where the study used another organism, and not in the table's order.

Genes (189): CALU CALD1 GREM1 SDC1 MATN3 DCN PRSS2 PVR ID2 CCN2 IGFBP3 CCN1 POSTN COL6A2 COL7A1 IL15 LAMC2 EDIL3 JUN PDLIM4 LUM FSTL1 COMP PTX3 FMOD SERPINE1 PFN2 MMP2 THY1 TPM4 CDH11 SLIT3 COL1A1 TAGLN DPYSL3 DST SERPINE2 CD59 CRLF1 PLOD2 MMP3 THBS1 SERPINH1 CXCL1 CAPG APLP1 RHOB LOX SGCB MYLK CXCL6 ABI3BP PLOD1 MXRA5 TPM1 DKK1 MEST PCOLCE2 CXCL8 GADD45B IL6 TNFRSF11B COL5A1 NID2 GPC1 RGS4 COL16A1 FBLN2 SLC6A8 PRRX1 BGN PLAUR FUCA1 SPP1 FBLN5 ITGB1 LAMA3 NT5E COPA COL11A1 BASP1 LAMC1 WNT5A ECM2 FN1 FZD8 TNFAIP3 FBN2 LOXL1 GLIPR1 COL5A2 VCAM1 ANPEP FLNA SFRP4 TIMP1 ELN MCM7 FBLN1 FOXC2 ITGB3 ECM1 TFPI2 EFEMP2 LOXL2 THBS2 MMP1 GEM COL6A3 AREG MMP14 ITGA2 SDC4 SCG2 DAB2 COL4A1 NOTCH2 VIM TGFBR3 PMP22 TIMP3 TNC VEGFC NNMT GAS1 ADAM12 P3H1 SFRP1 ITGA5 ACTA2 PLOD3 TPM2 LRP1 LAMA2 GPX7 MSX1 COL8A2 COLGALT1 LRRC15 MATN2 PDGFRB BDNF INHBA SGCD MFAP5 SLIT2 TGFB1 IL32 CTHRC1 SPARC COL4A2 COL1A2 CAP2 COL5A3 BMP1 SNTB1 EMP3 FGF2 TGM2 CD44 TNFRSF12A PTHLH COL3A1 GADD45A ITGAV SGCG FBN1 FAS ITGB5 SNAI2 MGP COL12A1 PPIB PCOLCE LAMA1 GJA1 CDH2 OXTR ENO2 FAP CDH6 CXCL12 TGFBI FSTL3 IGFBP4 MAGEE1 MYL9 IGFBP2 LGALS1
Column: 41389_2019_131_MOESM8_ESM.xlsx-Supplementary_Table_2-PROBE; 41389_2019_131_MOESM8_ESM.xlsx-Supplementary_Table_2-GENE_SYMBOL
Caption: metric scores and leading edge subset of EMT signature were listed in Supplementary Table **1**  Supplementary Table 1

Paper: PMC6418142
